Paper: PMC2748278
Gene lists read by software from the paper's tables and supplementary files (Rummagene). Names were converted to human gene symbols, whatever the organism studied; row order is not kept.

Column: cmo-2009-039.nxml--Gene
Caption: the form of dmins.20,21 A few other genes have been clearly implicated as oncogenes (**Table 2**)  Genetic alterations in GBMMultipleCASP8KLF6MGMTNF1NF2p16 and p14p16INK4ap14ARFp53PTENRB1RUNX3TESTMS1/ASCCDK4CDK6COL4A2CSE1LEGRFEGFRvIIIESRFGRGLIMDM2MYCMYCNNRASPDGFRAPGY1PIK3CASLA/LPSTIM2TNFSF13B
Genes (26): ABCB1, CASP8, CDK4, CDK6, COL4A2, CSE1L, ESR1, FGR, GLI1, KLF6, MDM2, MGMT, MYC, MYCN, NF1, NF2, NRAS, PDGFRA, PIK3CA, PTEN, RB1, RUNX3, SEPSECS, STIM2, TES, TNFSF13B
